Paper: PMC10352584
Gene lists read by software from the paper's tables and supplementary files (Rummagene). Names were converted to human gene symbols, whatever the organism studied; row order is not kept.

Column: Table1.XLSX-Table_S2_GenePanels-DNA_panel
Caption: Click here for additional data file
Genes (177): CASP1, IFNAR1, IRAK4, TIPE3, CLEC4E, GNA11, VEGFB, CCL2, KLKB1, DGKQ, HSP90AB1, TCEAL1, IFNGR1, PLG, AGTR2, CXCL1, ADAM12, CD74, ENPEP, PTGS1, SERPINB9, TNF, EDN1, ADRB2, EPAS1, IL1R2, TRAF1, NLRP3, CXCL8, MASP1, MMP7, MRC1, IMMT, PRKCH, GNAQ, SERPINE1, CLEC4D, DPP4, ANGPT2, MME, MAPK3, KLK1, ACE, TNFAIP2, GPBAR1, ITPR1, JAK1, ANGPT1, TRPV1, CPM, TICAM1, CCL3, VEGFA, NOS3, PRKCA, VEGFC, AGTR1, PLCB1, PRKCE, KNG1, CXCR2, TNFAIP3, F2RL1, TRAF3IP2, VCAM1, TEK, SEMA4D, PTGS2, CXCL2, IL6R, PLCB3, CHUK, CD274, CD180, MIF, SERPINB2, C1QBP, CPN2, XPNPEP1, IRF3, IL1R1, TIMP3, IL6ST, STAT1, TNFSF13B, HSP90AA1, TNFAIP6, NCF1, NFKB1, CCL8, REL, TRPA1, MAPK1, CD14, CASP4, PRCP, IRAK3, KDR, CPB2, RELB, IL7R, GNAI1, TLR4, SEMA4A, PLA2G2A, IL6, PLAUR, TNFAIP1, TFPI2, TRAF2, IL32, CCR1, TRAF6, CD36, IL1B, MMP9, BDKRB2, RELA, CCL24, IKBKB, IL17RC, GRK3, PLCG1, ITPR3, CDH5, CCL15, PLAT, CSF1, IL17RA, IRAK2, MYD88, JAK2, IL36B, SOCS1, ARRB2, TNFRSF1B, CCL5, CCR5, MAS1, STAT3, MAFB, RBM15, IRF5, BDKRB1, THBS1, GBP2, FCGR1A, ITGAL, CXCL11, TNFRSF1A, IRAK1, TNFSF14, IRF1, CPN1, TICAM2, TLR2, IL10, IFNGR2, SERPING1, IL1A, HIF1A, SLC30A2, IFNG, CXCL10, SIGMAR1, NFKB2, IL1RN, ADAM17, MAP2K1, FGD5, SIGLEC11, ITGAM, F2R, F2RL3, XPNPEP2, TRAF7, NOS2

Column: Table1.XLSX-Table_S2_GenePanels-RNA_panel
Caption: Click here for additional data file
Genes (138): TNFSF13B, IL10, TFPI2, ITGAL, ADAM17, PTGS2, MAFB, TNFAIP6, TNFAIP2, IL17RA, ACE, CCL3L3, VEGFA, GBP2, NLRP3, TNFRSF1A, IMMT, PRCP, CCL24, SERPINE1, EDN1, BATF2, FCGR1A, VCAM1, SERPING1, IL36B, SIGMAR1, STAT1, CCL5, CD274, MRC1, NFKB1, IL1B, CCL3, FGD5, IL1R2, CD36, CD14, TNF, CCL8, TRAF1, CD74, PPIE, REL, PLAUR, IL1RN, SEMA4A, TLR2, ZBTB22, IL32, JAK2, IL7R, ADAM12, CASP4, IL1A, CCL15, TRAF3IP2, TNFAIP3, IFNGR1, IFNAR1, THBS1, TRAF2, CXCL2, CLEC4D, CXCL10, SOCS1, KIAA0586, XPNPEP1, C1QBP, METTL26, IFNGR2, RELA, TNFAIP1, CD180, STAT3, PTGS1, IKBKB, DPP4, CCR1, NFKB2, TLR4, CCL2, IL1R1, HSP90AB1, MAP3K2, CXCL8, TRAF6, THAP3, CLEC4E, CASP1, IRAK2, IRF1, HSP90AA1, RELB, JAK1, ITGAM, ARRB2, RFX1, IRAK3, CXCL1, TNFRSF1B, TIPE3, MMP9, CCR5, P2RY6, IL6ST, MYD88, MME, NCF1, FBRSL1, SEMA4D, RBM15, HIF1A, TNFSF14, CXCR2, IRAK1, CPM, EPAS1, IL17RC, IRF3, IRF5, TRAF7, TICAM2, IRAK4, MIF, SIGLEC11, TICAM1, GPBAR1, TIMP3, SERPINB9, CSF1, CXCL11, PPIL2, MMP7, IL6R, CHUK, ZNF446, DCAF10

Column: Table1.XLSX-Table_S3_Deleterious_gene_varia-Gene_refGene
Caption: Click here for additional data file
Genes (47): PRCP, KNG1, TNFAIP3, F12, ADAM12, TRAF2, NOS2, ITGAM, ITPR3, TLR2, FCGR1A, MMP9, THBS1, VEGFC, IL6ST, PTGS1, MYD88, NCF1, CDH5, CXCL8, JAK1, CXCR2, AGTR2, TRPV1, CD36, ENPEP, CD180, KDR, TNF, IL17RC, IL17RA, BDKRB1, ADAM17, CD74, TNFAIP6, C1QBP, PRKCE, DGKQ, IRAK2, CCR5, TNFAIP1, TICAM1, CXCL10, XPNPEP2, PLA2G2A, TRAF3IP2, IRAK4

Column: Table1.XLSX-Table_S4_Selected_newly_registe-Gene_refGene
Caption: Click here for additional data file
Genes (22): TRAF7, CPB2, SEMA4D, IRAK2, EPAS1, THBS1, BDKRB2, CD36, NFKB2, CXCR2, IFNGR2, CD180, FGD5, TICAM1, NOS3, TCEAL1, SEMA4A, IL10, MAPK3, IL1R1, SIGLEC11, MMP9

Column: Table1.XLSX-Table_S5_DNAvariant_frequency-Unnamed_4
Caption: Click here for additional data file
Genes (189): IAH1, ITGAL, IL32, F12, CD180, CCL2, PLCB1, CCR1, NFKB1, GNA11, REL, SHPK, SOCS1, ADRB2, PLAUR, TRPA1, PLA2G2A, ITPR1, IRF1, NOS3, TRAF2, RELB, TNFSF14, TLR2, IL1RN, CLEC4E, PLCG1, RELA, TCEAL1, PTGS1, ADAM17, BCL2L12, KNG1, FGD5, THBS1, CLEC4D, SEMA4A, CXCL1, KLK1, SERPINB2, CCL5, VCAM1, CCL3, MAP2K1, TNFSF13B, HSP90AB1, IFNG, STAT1, MMP9, IL6, TLR4, PRKCE, ANGPT2, IL1B, MAPK3, SERPINB9, MME, SERPINE1, SEMA4D, GPBAR1, VEGFA, IRF5, NFKB2, XPNPEP1, MRC1, CSF1, GRK3, IRAK3, MAS1, NOS2, BDKRB2, IL17RC, CPB2, CD36, IFNGR2, TNFRSF1A, MAFB, TCOF1, VEGFB, NCF1, CXCL10, PRKCH, CD14, IL6ST, GNAI1, SYN3, CCL8, CCL15, TICAM1, F2R, IL6R, PRCP, VEGFC, PTGS2, ANGPT1, CDH5, MAPK1, TEK, NLRP3, IL36B, CASP4, GNAQ, PRKCA, STAT3, RBM15, TIPE3, JAK2, ITPR3, IRAK4, PSD, HIF1A, SLC30A2, ZBTB37, TIMP3, ARRB2, IKBKB, FCGR1A, TFPI2, EPAS1, JAK1, XPNPEP2, SERPING1, TNFAIP2, TRAF7, AGTR1, CPN1, ITGAM, PLAT, IL7R, CXCL8, IL1R2, HSP90AA1, CXCL11, AGTR2, CD274, TRAF6, F2RL1, MCPH1, SIGMAR1, TRAF3IP2, IRF3, TNF, ART3, ENPEP, TRPV1, CASP1, DGKQ, RPAIN, GBP2, PLCB3, IL10, F2RL3, CCR5, IL1A, CHUK, PLG, IRAK2, MMP7, CD74, KDR, TRAF1, CXCL2, CPN2, IL1R1, TNFAIP3, CXCR2, C1QBP, CASKIN1, ZHX3, MYD88, IL17RA, CRELD1, CCL24, BDKRB1, TNFRSF1B, IRAK1, TNFAIP6, IMMT, KLKB1, SIGLEC11, DPP4, IFNAR1, IFNGR1, ADAM12, EDN1, TNFAIP1, SNAPC5, CPM, MASP1

Column: Table1.XLSX-Table_S6_RNA-seq-Unnamed_0
Caption: Click here for additional data file
Genes (134): IL7R, PPIE, IL1R1, IRAK3, TNFSF14, CXCL10, SOCS1, ZNF446, ARRB2, HSP90AA1, FGD5, GPBAR1, IL1B, IL32, NFKB2, TLR2, TRAF2, CXCL2, THBS1, PLAUR, STAT1, GBP2, TNFAIP2, C1QBP, FCGR1A, CCR5, ITGAL, SIGMAR1, CD180, SEMA4A, ADAM17, MMP7, EDN1, TNFAIP3, CLEC4E, SERPINB9, PRCP, EPAS1, CSF1, TRAF1, DCAF10, JAK1, MAP3K2, NFKB1, IFNGR1, XPNPEP1, TCEAL1, STAT3, CD74, PTGS2, MYD88, CCL5, TIPE3, TLR4, IRF5, IRAK2, CCL3L3, TNF, HIF1A, ITGAM, P2RY6, CCL2, CXCL8, REL, IRF3, SIGLEC11, DPP4, TRAF7, PTGS1, IL10, JAK2, MME, TICAM1, IL36B, TNFAIP1, IL1A, TICAM2, TNFSF13B, TNFRSF1B, CXCR2, TRAF3IP2, CXCL1, VEGFA, TNFRSF1A, CXCL11, MMP9, SERPINE1, MAFB, RFX1, ACE, IRAK1, IL6ST, CCL8, CD274, NCF1, IKBKB, SEMA4D, IFNGR2, BATF2, RBM15, CASP4, CD36, SERPING1, KIAA0586, IL17RC, TRAF6, ZBTB22, MIF, TIMP3, IL1RN, TFPI2, CCL3, IL1R2, NLRP3, CCR1, IRAK4, IFNAR1, IL6R, CHUK, CPM, CASP1, TNFAIP6, ADAM12, VCAM1, HSP90AB1, CLEC4D, IMMT, RELA, MRC1, CCL24, IRF1, CD14, RELB, IL17RA

Column: Table1.XLSX-Table_S7_correlations-Unnamed_1
Caption: Click here for additional data file
Genes (40): CXCR2, HSP90AB1, ZBTB22, NLRP3, GBP2, CPM, IFNGR1, TLR4, CD36, ARRB2, REL, IL32, CCL3L3, CCL3, TNF, IL1B, IFNAR1, IFNGR2, CXCL8, NFKB2, CASP1, IL1RN, IMMT, HSP90AA1, KIAA0586, IKBKB, PRCP, IL7R, TRAF6, TNFAIP3, PTGS2, C1QBP, MYD88, TRAF1, TNFAIP2, IRAK3, SEMA4D, CXCL2, RBM15, XPNPEP1

Column: Table1.XLSX-Table_S7_correlations-Unnamed_39
Caption: Click here for additional data file
Genes (41): IRAK4, CD14, CXCL1, SERPINE1, GPBAR1, NCF1, DCAF10, IL7R, IKBKB, ITGAM, CXCL8, CXCL2, CLEC4E, TNFSF13B, CD274, CCL24, TNFAIP2, TRAF2, CASP4, IL1B, HSP90AB1, TRAF6, TNFAIP3, TNFSF14, CPM, NFKB2, TNF, CASP1, IL10, TNFAIP6, CCL3, IL17RA, TLR4, TCEAL1, CSF1, TRAF1, CCL3L3, MMP9, ACE, CD36, CD180

Column: Table1.XLSX-Table_S7_correlations-Unnamed_74
Caption: Click here for additional data file
Genes (51): SERPINB9, TNFAIP6, IRAK3, SERPINE1, IFNAR1, IL17RA, ARRB2, TIPE3, CPM, ADAM17, IFNGR2, MMP7, CCL3, TNFSF14, ITGAM, TLR4, REL, CCL3L3, TRAF1, EPAS1, CD36, CASP4, TNFRSF1A, IFNGR1, PRCP, JAK1, TNFSF13B, CXCL11, IRAK2, CXCL8, JAK2, IL1RN, IL10, CSF1, CD180, MAFB, TRAF3IP2, VEGFA, CD14, CD274, TIMP3, CASP1, MYD88, CCR5, IL6R, C1QBP, STAT1, CHUK, CXCL10, SOCS1, PLAUR

Column: Table1.XLSX-Table_S8_primers_probes-gene
Caption: Click here for additional data file
Genes (9): CCL2, STAT3, SERPING1, ADAM17, IRF5, CXCL8, ACE, CXCL10, CD74

Column: DataSheet1.PDF-7-Unnamed_0
Caption: Click here for additional data file
Genes (28): HSP90AB1, CPM, TRAF1, IFNAR1, C1QBP, MYD88, IL1RN, ZBTB22, IRAK3, IFNGR1, TNF, XPNPEP1, REL, RBM15, TNFAIP2, TRAF6, PRCP, IFNGR2, NLRP3, CD36, NFKB2, ARRB2, TLR4, CXCR2, GBP2, KIAA0586, IKBKB, HSP90AA1

Column: DataSheet1.PDF-7-Unnamed_8
Caption: Click here for additional data file
Genes (14): PRCP, IMMT, IL1RN, HSP90AA1, MYD88, CASP1, CPM, CD36, IFNGR1, TRAF6, IFNGR2, TLR4, IFNAR1, HSP90AB1

Column: DataSheet1.PDF-8-CC4-M; DataSheet1.PDF-9-CC4-S
Caption: Click here for additional data file
Genes (29): PRCP, REL, CPM, CASP1, TLR4, GBP2, CD36, IFNGR2, TNFAIP2, HSP90AA1, RBM15, ZBTB22, IL1RN, NFKB2, TNF, MYD88, IKBKB, TRAF6, IRAK3, ARRB2, C1QBP, XPNPEP1, CXCR2, KIAA0586, HSP90AB1, IFNAR1, NLRP3, IFNGR1, TRAF1

Column: DataSheet1.PDF-8-Unnamed_23
Caption: Click here for additional data file
Genes (11): RBM15, ARRB2, SEMA4D, IRAK3, KIAA0586, ZBTB22, NFKB2, GBP2, NLRP3, TNFAIP2, XPNPEP1

Column: DataSheet1.PDF-10-Unnamed_0; DataSheet1.PDF-11-CC4-M; DataSheet1.PDF-12-CC4-S
Caption: Click here for additional data file
Genes (8): IL1B, PTGS2, TNFAIP3, IL32, IL7R, CCL3L3, CXCL8, CXCL2

Column: DataSheet1.PDF-10-Unnamed_6
Caption: Click here for additional data file
Genes (7): IL1B, CXCL2, IL32, CXCL8, CCL3, CCL3L3, TNFAIP3

Column: DataSheet1.PDF-13-Unnamed_0; DataSheet1.PDF-15-CC4-S
Caption: Click here for additional data file
Genes (28): NFKB2, CCL24, IL10, IL7R, DCAF10, IKBKB, ITGAM, GPBAR1, CD14, ACE, CD274, CASP1, TRAF1, CASP4, CD36, IL17RA, IRAK4, TNFSF14, TNFAIP2, CPM, MMP9, TRAF6, CSF1, TNFSF13B, SERPINE1, CD180, TLR4, TRAF2

Column: DataSheet1.PDF-13-Unnamed_7
Caption: Click here for additional data file
Genes (13): CD180, CASP1, GPBAR1, CD36, TCEAL1, IRAK4, TLR4, TNFSF13B, DCAF10, CASP4, TRAF6, CPM, CD14

Column: DataSheet1.PDF-14-Unnamed_0
Caption: Click here for additional data file
Genes (10): IL7R, CCL24, HSP90AB1, IL17RA, CD274, ITGAM, CSF1, TNFSF14, MMP9, IKBKB

Column: DataSheet1.PDF-16-Unnamed_0
Caption: Click here for additional data file
Genes (8): CLEC4E, NCF1, CXCL2, CCL3L3, CXCL1, CCL3, TNF, CXCL8

Column: DataSheet1.PDF-17-CC4-M
Caption: Click here for additional data file
Genes (8): TNFAIP6, CCL3, IL1B, TNF, NCF1, CXCL2, CCL3L3, CXCL1

Column: DataSheet1.PDF-17-CC4-M_1; DataSheet1.PDF-18-Unnamed_3; DataSheet1.PDF-19-Unnamed_3
Caption: Click here for additional data file
Genes (6): IL1RN, PLAUR, IL1R1, MMP7, TIPE3, TIMP3

Column: DataSheet1.PDF-17-IL1B
Caption: Click here for additional data file
Genes (5): CXCL2, TNFAIP3, CCL3L3, CXCL1, TNFAIP6

Column: DataSheet1.PDF-18-CC4-S
Caption: Click here for additional data file
Genes (8): TNF, CXCL2, TNFAIP6, NCF1, CLEC4E, CCL3L3, CXCL1, CCL3

Column: DataSheet1.PDF-20-Unnamed_0
Caption: Click here for additional data file
Genes (41): SERPINE1, CSF1, CASP4, VEGFA, CCL3, ITGAM, CCL3L3, CPM, TRAF3IP2, TIPE3, MMP7, ADAM17, MYD88, IL1RN, CD36, CD180, CD274, CXCL11, IL6R, EPAS1, IFNGR2, IL17RA, SOCS1, TNFSF13B, CXCL8, TNFSF14, IL10, PLAUR, REL, CASP1, MAFB, IFNGR1, TLR4, STAT1, C1QBP, CD14, IRAK2, TIMP3, ARRB2, SERPINB9, TRAF1

Column: DataSheet1.PDF-20-Unnamed_7
Caption: Click here for additional data file
Genes (19): CD180, SOCS1, CD14, STAT1, TNFRSF1A, REL, IL10, CXCL10, C1QBP, CD36, TLR4, CASP4, MYD88, TNFSF13B, CXCL11, MAFB, IFNGR1, IFNGR2, SERPINB9

Column: DataSheet1.PDF-21-Unnamed_0
Caption: Click here for additional data file
Genes (42): CXCL10, MYD88, ADAM17, IL1RN, CD14, IL10, SERPINB9, SOCS1, MMP7, CD36, CASP1, IRAK2, ARRB2, CSF1, IFNGR2, CXCL11, CCL3, IFNGR1, TRAF1, CPM, CXCL8, CCL3L3, TNFRSF1A, TNFSF14, IL17RA, CD274, C1QBP, PLAUR, EPAS1, TLR4, VEGFA, REL, CD180, TIPE3, ITGAM, STAT1, TIMP3, TRAF3IP2, IL6R, CASP4, SERPINE1, TNFSF13B

Column: DataSheet1.PDF-21-IL6R
Caption: Click here for additional data file
Genes (16): ITGAM, CD274, TRAF1, SERPINE1, CCL3L3, MMP7, IL17RA, IRAK2, TIPE3, ARRB2, EPAS1, ADAM17, VEGFA, CPM, CSF1, CCL3

Column: DataSheet1.PDF-22-Unnamed_0
Caption: Click here for additional data file
Genes (43): TIMP3, IL1RN, CXCL8, CSF1, CCL3L3, TIPE3, IL17RA, TLR4, CXCL11, SERPINB9, MAFB, CASP1, TNFSF13B, TRAF1, CD274, SOCS1, MMP7, IRAK2, REL, IFNGR1, TNFRSF1A, TNFSF14, C1QBP, EPAS1, SERPINE1, PLAUR, CD36, CXCL10, IL10, TRAF3IP2, IL6R, ITGAM, CD14, VEGFA, ADAM17, IFNGR2, ARRB2, CPM, CD180, CCL3, MYD88, STAT1, CASP4

Column: DataSheet1.PDF-23-Unnamed_0; DataSheet1.PDF-24-Unnamed_0; DataSheet1.PDF-25-Unnamed_0
Caption: Click here for additional data file
Genes (8): TNFAIP6, JAK2, JAK1, IFNAR1, CCR5, CHUK, IRAK3, PRCP
